Paper: PMC11130163
Gene lists read by software from the paper's tables and supplementary files (Rummagene). Names were converted to human gene symbols, whatever the organism studied; row order is not kept.

Column: 42003_2024_6345_MOESM4_ESM.xlsx-All_modules-Gene_Name
Genes (739): BAG2 CLPX SCAMP5 PIK3CB LYNX1 VGLL4 MOAP1 FAM76A TBP CCDC25 COPS3 LRIG1 SGTB SNX14 ANAPC7 SLC16A9 MCRS1 BST2 CABP1 ARL6 DTNA PIGA PGP AVPI1 FAM131B EZH1 SERINC3 FH RAB21 STAU2 GOLIM4 FAAH KIF1B XPOT GOT2 DNAJC3 DNM3 IDH1 VPS35 AMOT MYBBP1A ATP1A1 PRKACB CHCHD1 RAB13 SPRED1 PDE1A CISD1 NXPH3 USF1 SCG5 TRMT11 PTPDC1 CTR9 GLDC C6orf136 TMEM144 OSTF1 NMI PNMA2 IFI16 FAM174A S100A10 AFG3L2 TPD52L2 ABHD12 CADM4 GPC4 RMND5B VPS50 PALLD OPHN1 PSMD1 EMX2 LIN52 P4HA1 HSPA5 TRAPPC9 SH3GL3 HSPD1 TRIM23 ACAT2 OPALIN EGLN1 NECAB1 RAP1B DIPK1A VPS52 PRKCE USP19 NANOS1 GPD1L REPS2 OLFM3 GTF2F2 GDE1 PHLDA1 VAMP1 GLT1D1 GLRX2 GRIN2A G3BP2 SHMT2 YIPF6 PLEKHF2 FXR2 CORO2B FKBP14 TMEM25 PPARGC1B LHFPL2 UBXN4 RCOR3 MAG UQCC3 FIS1 YAP1 MRAP2 KIAA1217 IGFBP5 PRMT2IP SERPINA3 SUPT16H PPP4R2 MCC TBC1D7 ADAM17 PTPRZ1 UCHL5 DOP1B SOX6 TP53BP2 ALG13 BMERB1 ECPAS CACHD1 ARID5B GJA1 MYO5A ITGB8 CNNM1 PDLIM5 PIM1 LYN COL4A5 EZR DEPDC5 PPME1 SH3GLB1 MYG1 PLPP3 LRP10 PFKM YBX1 SEZ6L2 PCBP4 CDC42EP4 CD59 SRGN LIMK1 LTBP1 ARFGEF2 PDE4DIP INTS5 PORCN GFRA2 CCDC136 RPRD1B ITFG1 SDC2 NSUN5 UBLCP1 SAE1 ELOVL2 EXOC3 CPLX1 CAMK2G SUV39H1 ACO1 ATP2B1 TCEAL9 CREM USP42 RPH3A SV2A KLF5 SNRPG SESN2 MFN2 ZNF18 MPP2 NEK6 CLSTN3 KCNJ3 PSMD7 TRPS1 NSF CAMK2B ADM PINK1 PPP4C RRAGD NRXN3 ATP5MC3 TRIM3 ADORA1 TATDN2 GABRA2 ERLIN1 APBB1 BNIP3L BIVM PIP4P1 RAB8B CD302 ACOX1 SLC25A46 ABHD10 EIF5A2 CACNA2D3 NDRG3 CASD1 CBL CLIC1 MRPS9 ROCK2 PCP4 ENY2 C3orf62 CLSTN1 MPPED2 SKP1 TMEM17 MAPKAPK3 GALNT6 ZC3HAV1 ANXA2 GNG12 ASB8 P4HA2 RFNG SV2B MTMR2 CREB1 SERBP1 MAP7D3 CUTA CRK PFN2 TNFRSF21 IPO13 DIRAS1 UBR3 GPC5 GPKOW STXBP4 LIMS1 EML1 LCMT1 CNTNAP4 GLS2 FAM184A TUSC2 ARHGEF7 CEND1 CIAO1 CNTNAP1 SPR SHC1 VPS36 TNFSF10 SRI MTX2 ITM2A NPAS3 ZNF540 SHD DYNLRB1 TBCC TTC19 ME2 RAB11A HSPA12A PLCB1 ATP6V1E1 NAMPT TBR1 AARS1 SYT11 NDUFS2 MPZL1 COX5A PPP2R5B ATP5F1C UQCRC2 HLTF ALDH9A1 ABLIM2 CASP7 TMED3 PPP3CA FABP7 MARCHF6 GDI1 NT5C2 FAH FAM3C MKRN1 NTN4 ARHGEF9 TLE1 ARFGAP1 BDH1 WDR47 HS3ST4 LMBRD1 HSDL2 NARS1 TF CD99L2 RWDD2B GPR158 ZNRF3 CAPN2 STXBP1 UBE2J2 USP32 SRD5A1 NHS ACTR1A ENAH FARSA PM20D2 MANSC1 LIN7C FGD4 TUBGCP3 NR3C1 SLC1A3 PAX6 CLU NPY5R GPATCH1 BRD7 SOD2 TMEM176B TMEM177 CAMK4 SPRYD3 ADAM11 MYRIP PRPF38A UBE2V2 ICA1 SERPINH1 ACAA2 ABCC4 DNM1 CSE1L ELMO1 ROGDI B4GALT6 SECISBP2 SMAP2 HYLS1 RHOBTB3 STMN2 PHYHIPL PLEKHG1 DHX30 TNPO1 TMOD3 ZNF25 MCAM GSS G3BP1 RAMP1 SEC61A1 TMEM263 DNM1L KATNB1 AASDHPPT FAM234B TRO BLVRA PSMC2 LYPLAL1 SNX5 XPO1 DDX24 LRRC58 NRDC CRMP1 EDN3 PTPN13 ZBTB10 NCALD MARF1 IFT74 PNKD CASP4 PLEKHG3 SAMD8 METRNL GNAI1 CIAPIN1 CTSC AK3 GSPT1 TRIM25 CYP4X1 AFF1 SYNGR1 ZNF133 SOX4 VAMP5 SPATA7 GGT7 SH3GLB2 MIGA1 SLC25A36 SLC45A1 HNRNPU HMOX2 AKAP13 PRKX RFX2 KLHL21 HSP90B1 MERTK NDUFV1 CHD2 PKNOX1 ST13 AHCYL1 PRPF8 ZNF579 CACNB1 PDHB SERPINI1 PPP2R5D PPP2R1A NUDCD3 KCNF1 MKNK2 FSD1 DDHD2 INTS10 OTUD4 EDNRB SYT3 PITPNC1 RNASE1 CLIP1 ANXA5 METAP1 RAB2A OTUB1 TMED10 PROS1 ACAD9 TOPBP1 ZNF217 NAP1L2 STRBP DHX36 SYT17 OAT RPP25 TLCD3A TRAPPC6B ATF1 FERMT2 GDPD1 SLC4A4 BBS7 MSX1 POLE3 POFUT2 THOC5 PDIA6 CYBRD1 FAM168B FGFR1 CGRRF1 TXLNA NXPH2 STOM DYNC1LI1 USO1 CBFB ZNF143 DHX35 MTMR4 UPF1 IL1RAPL1 C3orf18 TSFM MAP3K5 PRPS1 PAK5 FNDC3A PEF1 NIF3L1 TNIP1 EPHB6 SCN1B CD58 QTMAN TSPAN5 UVRAG INTS4 ARMC8 FNDC3B FBXW2 ZYG11B CIDEA SLC39A12 DCTN1 TXNRD1 CSNK1A1 CMTM6 LRCH2 ATP1B1 SLC7A11 OSBPL1A GPR37 ASTN2 ZFP14 VPS11 PAICS TUBG2 GTF3C6 APPBP2 SLC22A17 SLC16A3 NT5E PIP4P2 CPLX2 ASB13 PARD6G PEX5 PEBP1 TPT1 SYP MCOLN1 RXRB RANBP3L CLCN3 DSE PLSCR4 C11orf68 PGBD4 ANKS1B OGDH TXNL4B TNFRSF11B GAS7 DCTN2 RAB29 FARP1 PAPOLA NEBL BCL2L1 FNDC4 MAP3K12 MADD CANX LCP1 ACTR1B FEM1C ADD3 OLA1 FBXL15 CHORDC1 NUP93 PPOX FGL1 DYNC1I1 CDK5 ABTB1 LAPTM4A PIK3C2B FIBP PKN1 HACL1 PEX14 DCUN1D2 MXD1 RBBP4 IL6ST ROCK1 BEX5 CPNE9 FEZ1 MINDY2 LAP3 SH3GL2 NMNAT2 TRABD MAP3K2 MICAL2 PTPRD CHSY1 PRDX6 ENO2 HDAC1 DCUN1D4 CTSF ADGRA3 MLF2 ITPR2 RETREG2 EML2 PDLIM3 PAPSS1 CD99 RNF215 HECW1 SYT16 PCDHB10 SENP2 FZD1 SLC25A3 C1orf216 IDH3G FTH1 ZFYVE27 PTGES2 ANKRD28 RNF187 INPP5F LGI3 PDIK1L GNB5 PIGK NFE2L2 DLG1 ARIH2 CADM1 INTS12 SDHA BMPR1A TRIM37 FYRD1 GABRD CHGA KATNAL1 ATP6AP1 PLP1 NR2E1 TOGARAM1 TGFB2 GADD45G PDLIM7 RGS20 SLC8B1 PLLP ADD1 UBE2L6 BCAS3 GNA13 TMEM47 TRIM4 ZNF711 ANKS1A SLC39A10 S1PR1 PEX11B DOCK7 RNF220 GALNT17 GLUD1 CKAP5 EIF4E DIRAS2 TOPORS SEPTIN9 DLAT TTLL7 RAB3A KLHDC3 SLC7A2 APLP1 ARMC1 ELOVL4 SLC25A4 CPNE3 ADH5 FGF2 VIM IQGAP2 EPS15 DHDDS CAMTA1 ME1 CMTR1 TSEN34 LYPD1 CELSR2 SYT12 NDUFA10 CLEC2L TSPAN6 PRKAR1A MPP1 PTTG1IP POLDIP2 VIP FBXO17 SULT4A1 GSK3B PRPF19 DERL2 BEX3 ATP6V0A1 CDC25A INTS15 PTDSS2 MGST1 RB1 SLC35F5 TOX2 SCN4B RPN2 TIMM17B LGR4 CALR TOMM40 LPCAT4 LARP6 GPR137B DOCK3 USP5 FAM171B IGSF8 NDRG4 OSBPL11 TTC13
